Gene lists read by software from the paper's tables and supplementary files (Rummagene). Names were converted to human gene symbols, whatever the organism studied; row order is not kept.

Genes (7): ELAVL3, GABRB3, KCNQ2, KIAA0232, MBD5, MKX, SPAST
Column: 13229_2020_Article_407.nxml--Gene
Caption: A further 12 individuals (Tables 2, **3**)  List of genes from the Satterstrom et al. (2020) whole-exome sequencing study [12] and DDD study (2017) [50], overlapping with CNVs in the AAB datasetMBD5MKXELAVL3KCNQ2KCsNQ2SPASTKIAA0232GABRB3

Genes (158): ADNP, AHDC1, ALG13, ANK2, ANKRD11, AP2S1, ARID1B, ASH1L, ASXL1, ASXL3, AUTS2, BCL11A, BRAF, CACNA1E, CACNA2D3, CASK, CDK13, CDKL5, CELF4, CHAMP1, CHD2, CHD4, CHD8, CNKSR2, CNOT3, CORO1A, CREBBP, CSNK2A1, CTCF, CTNNB1, DDX3X, DEAF1, DIP2A, DNM1, DNMT3A, DPYSL2, DSCAM, DYNC1H1, DYRK1A, EEF1A2, EHMT1, EIF3G, ELAVL3, EP300, FOXG1, FOXP1, FOXP2, GABRB2, GABRB3, GATAD2B, GFAP, GIGYF1, GNAI1, GNAO1, GRIA2, GRIN2B, HDAC8, HDLBP, HECTD4, HNRNPU, IQSEC2, IRF2BPL, ITPR1, KANSL1, KAT6A, KAT6B, KCNH1, KCNMA1, KCNQ2, KCNQ3, KDM5B, KDM6B, KIAA0232, KIF1A, KMT2A, KMT2C, KMT2E, LDB1, LRRC4C, MAP1A, MBD5, MECP2, MED13L, MEF2C, MKX, MSL3, MYT1L, NAA10, NACC1, NCOA1, NFIX, NR3C2, NRXN1, NSD1, NUP155, PACS1, PAX5, PDHA1, PHF12, PHF2, PHF21A, POGZ, PPM1D, PPP1R9B, PPP2R1A, PPP2R5D, PPP5C, PRR12, PTEN, PTK7, PTPN11, PUF60, PURA, RAI1, RFX3, RORB, SATB1, SATB2, SCN1A, SCN2A, SCN8A, SET, SETD5, SHANK2, SHANK3, SIN3A, SKI, SLC35A2, SLC6A1, SMAD4, SMARCA2, SMARCC2, SMC1A, SPAST, STXBP1, SYNGAP1, TAOK1, TBL1XR1, TBR1, TCF20, TCF4, TCF7L2, TEK, TLK2, TM9SF4, TRAF7, TRIM23, TRIO, TRIP12, UBR1, UPF3B, USP9X, VEZF1, WAC, WDR45, ZBTB18, ZC4H2, ZMYND8
Column: 13229_2020_407_MOESM2_ESM.xlsx-ST7_Reference_CNV_gene_lists-Unnamed_13
Caption: extracted, retaining only those SNPs that passed QC in both AAB and UKB and **2**  Additional file 2. Table 1 Numbers of SNPs from each GWAS, and number remaining after QC (retaining SNPs in all of HapMap3 reference, UKB genotyping and AAB genotyping). Table 2 SBayesR parRes output. Table 3 Statistics for tests of comparison of PGS between groups (ASD, SIB, UNR, UKB). Table 4 pTDT analysis results. Table 5 Summary of statistics for PGS correlations. Table 6 Variance explained by the PGS. Table 7a List of ASD/ID-related CNVs aggregated from ClinGen and DECIPHER. b List of ASD/ID/DD-related genes aggregated from Satterstrom et al. (2020) and DDD Study (2017) and overlapping with ENSEMBL hg19 gene set. Note that some genes are repeated as there are multiple transcripts that were considered for overlap. Table 8a: Identified CNVs in the AAB corresponding with CNVs reported by parents in the AAB medical history survey. Please note that this information is limited to that which was reported by parents, and is intended to be used to help assess replication in our pipeline. b Phenotypic correlates of called AAB CNVs overlapping ClinGen and DECIPHER CNVs. clingen_ddd.* provides start, end and widths of reference CNVs; critgene.* provides start and end of critical gene/s within reference CNVs; overlap_pcent refers to the % overlap of the called CNV, as a proportion of the ClinGen and/or DECIPHER-defined CNV. c Large CNVs (>1 Mb) identified within the AAB. d CNVs overlapping ASD/ID/DD-associated genes from Satterstrom et al. (2020) and DDD Study (2017). Table 9 Overlap of Australian Autism Biobank (AAB) phenotypes with the Simons Simplex Collection (SSC) and Simons Foundation Powering Autism Research for Knowledge (SPARK)

Paper: PMC7874616
